Paper: PMC9527241
Source: Rummagene, which extracts columns of genes from supplementary tables. Genes are given as human symbols even where the study used another organism, and not in the table's order.

Column: 41467_2022_33461_MOESM5_ESM.xlsx-6B-Unnamed_1; 41467_2022_33461_MOESM5_ESM.xlsx-6C-Unnamed_1
Genes (5): BAD BAK1 BID BCL2L11 BAX
